Gene lists read by software from the paper's tables and supplementary files (Rummagene). Names were converted to human gene symbols, whatever the organism studied; row order is not kept.

Genes (49): DMGDH, DMRT2, DMXL1, DNAH12, DNAH14, DNAI2, DNAJA1, DNAJA2, DNAJB1, DNAJB4, DNAJB6, DNAJB9, DNAJC12, DNAJC2, DNAJC24, DNAJC3, DNAJC4, DNAJC7, DNAL1, DNALI1, DNASE1, DNASE1L3, DNHD1, DNM1, DNM1L, DNMT1, DNMT3A, DNMT3B, DOC2B, DOCK1, DOCK2, DOCK3, DOCK7, DOCK8, DOK1, DOK4, DOLPP1, DOP1B, DPAGT1, DPEP2, DPF1, DPF3, DPH2, DPH3, DPH5, DPM1, DPP10, DPP4, SYNM
Column: 170289.f1.pdf-156-DMD; 170289.f1.pdf-157-DMD

Genes (43): CALY, DPP8, DPT, DPY30, DPYD, DPYS, DPYSL3, DPYSL4, DQX1, DRAM1, DRD2, DRD3, DRD4, DSC3, DSCAML1, DSEL, DSG2, DSG3, DTL, DTNB, DTNBP1, DTWD1, DTX2, DTX3L, DTX4, DUOX2, DUOXA2, DUS3L, DUS4L, DUSP1, DUSP10, DUSP19, DUSP21, DUSP4, DUSP5, DUSP6, DUSP8, DUSP9, DUT, DYNC1I1, DYNC2H1, DYNLL1, RCAN2
Column: 170289.f1.pdf-158-DPP6; 170289.f1.pdf-159-DPP6

Genes (46): CRACR2A, DNAAF4, DYNLT1, DYRK2, DYRK3, DYRK4, DZIP1, DZIP1L, E2F1, E2F2, E2F3, E2F5, EBF1, ECHDC2, ECM1, ECSCR, EDAR, EDARADD, EDEM1, EDN1, EDNRA, EEF1A1, EEF1D, EEF1E1, EEF2K, EFCAB7, EFEMP1, EFHC2, EFNA1, EFNA3, EFNB1, EFNB3, EFR3A, EFS, EGF, EGFL7, EGFLAM, EGFR, EGLN3, EGR1, EGR2, EGR4, EHBP1L1, MICU2, MICU3, VOPP1
Column: 170289.f1.pdf-158-DYNLRB1; 170289.f1.pdf-159-DYNLRB1

Genes (49): ADGRL4, COL26A1, EHD2, EHD4, EHHADH, EHMT1, EHMT2, EID1, EIF1, EIF1AX, EIF1AY, EIF1B, EIF2AK2, EIF2AK4, EIF2B1, EIF2S2, EIF3C, EIF3E, EIF3F, EIF3H, EIF3L, EIF4A1, EIF4B, EIF4E, EIF4E3, EIF4EBP1, EIF4EBP2, EIF4G1, EIF4G2, EIF4H, EIF5, EIF5B, ELAC1, ELANE, ELAVL1, ELF1, ELF2, ELF3, ELMOD2, ELOVL6, EMCN, EME2, EMID1, EMILIN1, EML1, EML3, EML4, EML6, EMP3
Column: 170289.f1.pdf-160-EHD1; 170289.f1.pdf-161-EHD1

Genes (49): DMTN, ENAH, ENAM, ENHO, ENO3, ENOSF1, ENOX1, ENPEP, ENPP2, ENPP3, ENPP5, ENPP6, ENTPD3, ENTPD4, ENTPD6, ENY2, EPB41L2, EPB41L4B, EPB41L5, EPCAM, EPHA1, EPHA10, EPHA3, EPHA4, EPHA7, EPHB3, EPHX1, EPN3, EPOR, EPPK1, EPS15, EPS8, EPS8L2, EPS8L3, EPSTI1, ERBB3, ERBB4, ERBIN, ERCC1, ERCC2, ERCC3, ERCC4, ERCC5, ERCC6, ERG, ERGIC1, ERGIC3, ERI1, ERICH1
Column: 170289.f1.pdf-160-EMR2; 170289.f1.pdf-161-EMR2

Genes (48): ERO1A, ERRFI1, ESAM, ESCO1, ESF1, ESPL1, ESPN, ESR1, ESR2, ESRP1, ESRRA, ESRRG, ESYT2, ETF1, ETFA, ETNK2, ETS1, ETV6, ETV7, EVL, EVPL, EVX1, EXD2, EXD3, EXO1, EXOC1, EXOC2, EXOC3, EXOC5, EXOC6B, EXOG, EXOSC1, EXOSC4, EXOSC8, EXPH5, EXT1, EYA1, EYA2, EYA3, EYA4, F11, F11R, F13B, F2, F2R, F2RL1, F2RL2, F5
Column: 170289.f1.pdf-162-ERN2; 170289.f1.pdf-163-ERN2

Genes (49): ABHD17C, ALKAL2, AMER2, ATPSCKMT, C1QTNF12, DENND6A, EEIG2, EVA1A, F8, FA2H, FAAH, FABP2, FADS2, FADS3, FAF1, FAIM, FAIM2, FAM107B, FAM110A, FAM110B, FAM111A, FAM114A1, FAM120A, FAM120B, FAM124A, FAM131A, FAM131C, FAM13A, FAM13C, FAM151A, FAM156A, FAM161B, FAM162A, FAM167A, FAM169A, FAM184B, FCMR, FHIP1A, HYCC2, IFI27L2, METTL21A, MVB12A, NIBAN1, OTULINL, PABIR3, PCED1B, RETREG1, RTL8C, TOGARAM1
Column: 170289.f1.pdf-162-F7; 170289.f1.pdf-163-F7

Genes (45): BOD1, BRINP3, CALHM4, CIBAR2, CYRIB, DIPK1A, DIPK1B, ENTREP1, ESYT2, FAM20A, FAM3A, FAM3B, FAM3D, FAM43A, FAM50A, FAM50B, FAM78A, FAM89A, FAM89B, GARIN1A, GASK1B, HAUS6, LRATD1, LRATD2, MCRIP1, MCRIP2, MIGA2, NXPE1, NXPE3, PIEZO1, PIEZO2, RIPOR2, RMDN2, SACK1D, SACK1E, SACK1F, SACK1H, SINHCAF, STRIP2, SUPT20H, TAFA1, TAFA2, TENT5A, TLCD3A, ZBED8L
Column: 170289.f1.pdf-164-FAM189A1; 170289.f1.pdf-165-FAM189A1

Genes (49): FANCA, FANCB, FANCD2, FANCG, FANCI, FANCL, FAR2, FARP1, FARP2, FARSB, FAS, FASLG, FASN, FASTKD3, FBLIM1, FBLN2, FBLN5, FBN1, FBRS, FBXL13, FBXL14, FBXL2, FBXO11, FBXO16, FBXO17, FBXO2, FBXO27, FBXO3, FBXO32, FBXO38, FBXO44, FBXO46, FBXO8, FBXW2, FCAR, FCER1A, FCER1G, FCF1, FCGR1A, FCGR2A, FCGR2C, FCGR3A, FCGR3B, FCGRT, FCHSD1, FCN3, FCRL2, KDM2A, TSLIG3B
Column: 170289.f1.pdf-164-FAM95B1; 170289.f1.pdf-165-FAM95B1

Genes (36): CEP43, FDFT1, FEM1B, FER, FGA, FGB, FGD2, FGD4, FGD6, FGF10, FGF3, FGF4, FGF7, FGF9, FGFBP1, FGFR1, FGFR3, FGFR4, FGFRL1, FGG, FGGY, FGL1, FH, FHIT, FHOD3, FIBCD1, FIG4, FIGN, FJX1, FKBP11, FKBP1A, FKBP3, FKBP4, FKBP5, FLG, FLI1
Column: 170289.f1.pdf-166-FCRL3; 170289.f1.pdf-167-FCRL3

Genes (48): FNDC3A, FNDC3B, FNDC4, FOLH1, FOLR1, FOLR2, FOS, FOSB, FOSL1, FOSL2, FOXA3, FOXC1, FOXC2, FOXD1, FOXD2, FOXD3, FOXJ3, FOXL2, FOXN2, FOXN3, FOXO1, FOXP2, FOXRED2, FPGS, FPR1, FPR2, FRAS1, FRAT2, FREM1, FRG1, FRK, FRMD1, FRMD3, FRMD4A, FRYL, FSIP2, FST, FSTL1, FSTL3, FSTL5, FTCD, FTL, FUBP1, FUCA1, FUNDC1, FURIN, MTOR, POFUT3
Column: 170289.f1.pdf-168-FNBP4; 170289.f1.pdf-169-FNBP4

Genes (47): FUT3, FUT4, FUT6, FXR1, FXYD2, FYB1, FYCO1, FZD3, FZD8, G0S2, GABARAPL1, GABPB1, GABRA2, GABRB2, GAD1, GADD45A, GAGE1, GAGE12F, GAL, GAL3ST1, GALK2, GALM, GALNT1, GALNT14, GALNT4, GALR2, GAN, GAP43, GAPDH, GAPVD1, GAR1, GAS1, GAST, GATA2, GATA3, GATA6, GATAD2A, GATM, GBA1, GBA2, GBA3, GBE1, GBGT1, GBP1, GBP2, LGALS3, NIPSNAP2
Column: 170289.f1.pdf-168-FUT2; 170289.f1.pdf-169-FUT2

Genes (45): ARHGEF25, GC, GCA, GCAT, GCC2, GCKR, GCLM, GCN1, GCOM1, GDA, GDAP1, GDE1, GDF11, GDI1, GEMIN5, GET4, GFI1, GFOD1, GFPT1, GFPT2, GFRA1, GGA1, GGA2, GGA3, GGCT, GGCX, GGH, GGT5, GGT6, GGT7, GH1, GHR, GHRL, GHSR, GIMAP2, GIMAP4, GIMAP5, GIMAP7, GIMAP8, GINS2, GIPC1, GIPR, GIT2, LOC102724197, PAXBP1
Column: 170289.f1.pdf-170-GBP4; 170289.f1.pdf-171-GBP4

Genes (46): GJA1, GJB2, GJB3, GJB4, GJB5, GJB6, GJC1, GK, GLA, GLCCI1, GLCE, GLDN, GLG1, GLI1, GLI2, GLI3, GLIPR1, GLIPR2, GLIS3, GLMN, GLOD5, GLP1R, GLRA2, GLRX, GLRX3, GLT8D1, GLUD1, GLUL, GLYATL1, GMPPB, GMPR, GNAI1, GNAL, GNAO1, GNAQ, GNB1, GNB1L, GNB3, GNE, GNG11, GNG13, GNL3, GNLY, GNPAT, GNPDA2, GOLGA6A
Column: 170289.f1.pdf-170-GIYD2; 170289.f1.pdf-171-GIYD2

Genes (49): ADGRA2, ADGRA3, ADGRF1, ADGRG4, ADGRG6, ADGRG7, ADGRV1, FFAR4, GOLT1B, GON4L, GORASP1, GP9, GPAM, GPAT2, GPATCH2, GPATCH4, GPBAR1, GPC3, GPC5, GPD2, GPER1, GPHA2, GPHRA, GPLD1, GPM6A, GPR107, GPR132, GPR135, GPR143, GPR153, GPR155, GPR156, GPR161, GPR17, GPR27, GPR34, GPR37, GPR39, GPR82, GPRASP2, GPRC5B, GPRC5C, GPRC5D, GPS2, HCAR3, PTGDR2, SLC52A1, SLC52A2, WLS
Column: 170289.f1.pdf-172-GOLPH2; 170289.f1.pdf-173-GOLPH2

Genes (48): ARHGAP35, GPSM2, GPT2, GPX1, GPX4, GPX8, GRAMD1C, GREB1, GREM1, GRHL2, GRHPR, GRIA3, GRIA4, GRIK2, GRIK4, GRIN1, GRIN2A, GRIN2D, GRINA, GRM8, GSDMB, GSG1L, GSPT1, GSR, GSTA1, GSTA2, GSTA4, GSTK1, GSTM1, GSTM2, GSTM3, GSTO1, GSTO2, GSTP1, GSTT1, GSTT2, GTF2B, GTF2E2, GTF2F2, GTF2H1, GTF2H2, GTF2H2C_2, GTF2I, GTF2IRD2, GTF2IRD2B, GTPBP1, GTPBP3, TAMALIN
Column: 170289.f1.pdf-172-GPSM1; 170289.f1.pdf-173-GPSM1

Genes (40): GTPBP6, GTSF1, GTSF1L, GUCA1B, GUCY1A1, GUCY1B1, GUCY2C, GUK1, GUSB, GXYLT2, GYG1, GYG2, GYPA, GYPC, GZMK, H1-10, H2AX, H2BC12L, H3-3B, HABP4, HACE1, HADH, HAMP, HAND1, HAPLN2, HAS1, HAUS4, HAUS7, HAVCR1, HAVCR2, HBB, HBE1, HBEGF, HBG1, HBG2, HCCS, HCLS1, LARGE2, MACROH2A1, MTG2
Column: 170289.f1.pdf-174-GTPBP4; 170289.f1.pdf-175-GTPBP4

Genes (45): DNAAF5, H1-2, H1-3, H1-5, H1-6, H2AC11, H2AC6, H2AC7, H2BC3, H2BC5, HDAC4, HDDC2, HDGF, HDGFL3, HDX, HEATR4, HEATR6, HECTD2, HEG1, HELLS, HEMK1, HEPACAM, HEPH, HERC1, HERC2, HERPUD1, HES5, HES6, HFE, HGFAC, HHEX, HHIP, HIBADH, HIBCH, HIC1, HIF1A, HIGD1A, HIGD2A, HIP1, HIPK3, HJV, MROH1, MROH2A, PPIP5K1, SLC71A2
Column: 170289.f1.pdf-174-HDAC2; 170289.f1.pdf-175-HDAC2

Genes (47): GPAT3, H2AC18, H2AC19, H2AC20, H2AC25, H2BC11, H2BC12, H2BC13, H2BC14, H2BC15, H2BC17, H2BC21, H2BC26, H3C10, H3C12, H3C3, H3C4, H3C7, H3C8, H4C16, H4C2, H4C3, H4C4, HIVEP2, HK1, HK2, HLA-A, HLA-B, HLA-C, HLA-DMB, HLA-DOA, HLA-DPA1, HLA-DPB1, HLA-DQA1, HLA-DQB1, HLA-DRA, HLA-DRB4, HLA-DRB5, HLA-E, HLA-F, HLA-G, HLF, HM13, HMCN1, HMCN2, HMGB1, HMGB3
Column: 170289.f1.pdf-176-HIST1H2BH; 170289.f1.pdf-177-HIST1H2BH

Genes (48): HMGCR, HMGCS2, HMGN5, HMMR, HMOX1, HMSD, HNF1A, HNRNPA1, HNRNPA3, HNRNPAB, HNRNPC, HNRNPD, HNRNPH1, HNRNPH2, HNRNPH3, HNRNPL, HNRNPM, HNRNPUL1, HOMER1, HOMER3, HOPX, HORMAD1, HORMAD2, HOXA10, HOXA3, HOXB13, HOXB4, HOXB6, HOXB7, HOXB9, HOXC10, HOXC13, HOXC5, HOXC6, HOXD10, HOXD11, HOXD13, HOXD4, HP1BP3, HPCAL1, HPD, HPDL, HPGDS, HPRT1, IFFO1, JPT1, NSG2, SNRNP40
Column: 170289.f1.pdf-176-HMGCLL1; 170289.f1.pdf-177-HMGCLL1

Genes (46): AGFG2, COPRS, HPX, HR, HRAS, HRCT1, HRG, HRH1, HRK, HS2ST1, HS6ST1, HSBP1L1, HSD11B1, HSD17B1, HSD17B11, HSD17B12, HSD17B3, HSD17B4, HSD17B6, HSD17B7, HSF1, HSH2D, HSP90AA1, HSP90AB1, HSPA1A, HSPA1B, HSPA4, HSPA4L, HSPA6, HSPB2, HSPB3, HSPB8, HSPG2, HTR2B, HTRA1, HTRA3, HUS1, HYAL1, HYDIN, HYI, HYLS1, IARS1, LGALSL, PLAAT3, PLAAT5, RBFOX3
Column: 170289.f1.pdf-178-HPSE; 170289.f1.pdf-179-HPSE

Genes (46): ICA1L, ICAM1, ICOSLG, ID1, ID4, IDH1, IDH2, IDH3A, IDI2, IDS, IDUA, IER3, IER5, IFFO2, IFI27, IFI27L1, IFI27L2, IFI30, IFI44, IFI6, IFIH1, IFIT2, IFIT3, IFIT5, IFNA4, IFNAR2, IFNG, IFNGR1, IFRD2, IFT57, IFT74, IFT80, IFT81, IFT88, IGF1R, IGF2, IGF2BP1, IGF2R, IGFBP1, IGFBP2, IGFBP5, IGFBP6, IGFBP7, IGFBPL1, IGFL2, IGFL4
Column: 170289.f1.pdf-178-IBSP; 170289.f1.pdf-179-IBSP

Genes (32): IGHMBP2, IGK, IGL, IGLL1, IGLL5, IGSF3, IGSF6, IGSF9, IHH, IKBKB, IKBKE, IKBKG, IKZF1, IL10, IL10RA, IL11, IL11RA, IL12A, IL12B, IL12RB1, IL12RB2, IL13, IL15RA, IL16, IL17F, IL17RB, IL17RD, IL17REL, IL18, IL18BP, IL18R1, NFKBIL1
Column: 170289.f1.pdf-180-IGHG3; 170289.f1.pdf-181-IGHG3

Genes (48): HACL2, IL19, IL1A, IL1B, IL1R1, IL1RAP, IL1RAPL1, IL1RN, IL2, IL20RA, IL21, IL21R, IL22, IL22RA1, IL23A, IL23R, IL26, IL27, IL2RA, IL2RB, IL2RG, IL32, IL33, IL37, IL3RA, IL4, IL4R, IL5, IL6, IL6ST, IL9R, ILDR2, ILF3, IMPA2, IMPACT, IMPDH1, IMPDH2, INA, ING1, ING2, INHBE, INO80C, INPP1, INPP5A, INPP5D, INPP5E, INS, INSIG1
Column: 170289.f1.pdf-180-IL18RAP; 170289.f1.pdf-181-IL18RAP

Genes (49): DRC11, DRC9, INSL5, INSL6, INSM1, INSR, INTS10, INTS12, INTS2, INTS6, INVS, IP6K1, IPO4, IPO7, IPO9, IQCE, IQCH, IQCJ-SCHIP1, IQCK, IQGAP1, IQGAP2, IQGAP3, IQSEC1, IRAK1, IRAK3, IRF1, IRF2BP2, IRF3, IRF5, IRF6, IRF7, IRF8, IRF9, IRGM, IRS1, IRS2, IRX3, IRX4, IRX5, ISCU, ISG20L2, ISL1, ISM1, ISX, ISYNA1, ITFG1, ITGA1, ITGA10, ITGA2
Column: 170289.f1.pdf-182-INSL4; 170289.f1.pdf-183-INSL4

Genes (47): ITGA4, ITGA7, ITGA8, ITGAL, ITGAM, ITGB1, ITGB3, ITGB4, ITGB7, ITGBL1, ITIH1, ITK, ITM2A, ITPA, ITPKA, ITPKB, ITPKC, ITPR2, ITPR3, ITPRIPL1, IYD, JAG1, JAK1, JAK2, JAK3, JAKMIP2, JAKMIP3, JAM2, JDP2, JMJD1C, JMJD7, JMY, JPH1, JPH2, JUN, JUNB, JUP, KALRN, KANK1, KAT2A, KAT2B, KATNA1, KDM3A, KDM4C, KDM5D, NMRK2, ZG16
Column: 170289.f1.pdf-182-ITGA3; 170289.f1.pdf-183-ITGA3

Genes (49): DELE1, EMC1, GSE1, KAZALD1, KAZN, KBTBD11, KBTBD2, KCNAB2, KCNC1, KCNC3, KCNE1, KCNE2, KCNE4, KCNG3, KCNH8, KCNIP2, KCNIP4, KCNJ13, KCNJ15, KCNK10, KCNK15, KCNMA1, KCNMB1, KCNN3, KCNN4, KCNRG, KCNV1, KCP, KCTD1, KCTD20, KCTD5, KCTD6, KDELR2, KDELR3, KDM2B, KDM4C, KDM5D, KDM6B, KDR, KEAP1, KEL, KHDC1L, KHSRP, KIAA0232, PCLAF, PUM3, RUBCN, SPIDR, SUSD6
Column: 170289.f1.pdf-184-KATNAL1; 170289.f1.pdf-185-KATNAL1

Genes (43): AP5Z1, BLTP1, CCDC183, CEP104, CEP126, CEP295, CEP44, CFAP97, CIPC, CRACD, ECPAS, EPG5, FAM234B, FOCAD, G2E3, GARRE1, IQCN, ITPRIP, JCAD, KHDC4, KIAA0513, KIAA1586, KIAA1755, KIF11, KIF13A, KIF15, KIF16B, KIF18B, MARF1, MATCAP2, MEAK7, MSANTD4, MTCL1, MYORG, NEXMIF, NHSL3, PALD1, PLIN4, RIC1, SHTN1, SZT2, TTI1, VWA8
Column: 170289.f1.pdf-184-KIAA0319; 170289.f1.pdf-185-KIAA0319

Genes (49): KIF1A, KIF21A, KIF21B, KIF26B, KIF4A, KIF5A, KIF5C, KIF9, KIR2DL2, KIR2DL3, KIR2DS2, KIR2DS4, KIR3DL1, KISS1R, KIT, KITLG, KLB, KLF10, KLF11, KLF13, KLF15, KLF2, KLF5, KLF7, KLF8, KLHDC1, KLHDC10, KLHDC8B, KLHL13, KLHL14, KLHL15, KLHL24, KLHL34, KLHL35, KLHL4, KLHL5, KLHL7, KLK1, KLK11, KLK12, KLK15, KLK6, KLK7, KLKB1, KLRB1, KLRC4, KLRF1, KLRG2, KLRK1
Column: 170289.f1.pdf-186-KIF19; 170289.f1.pdf-187-KIF19

Genes (43): KNG1, KPNA1, KPNA2, KPNA4, KPNA5, KPNA7, KRAS, KRT10, KRT14, KRT18, KRT19, KRT3, KRT34, KRT35, KRT37, KRT38, KRT39, KRT5, KRT7, KRT74, KRT8, KRTAP1-3, KRTAP4-1, KRTAP5-5, KRTCAP3, KRTDAP, KSR2, KTN1, KYNU, L1CAM, L1TD1, L2HGDH, L3MBTL1, L3MBTL2, L3MBTL4, LACTB2, LAD1, LAMA1, LAMA2, LAMA3, LAMA4, LAMB2, LAMP1
Column: 170289.f1.pdf-186-KMO; 170289.f1.pdf-187-KMO

Genes (49): CERS4, CERS5, CERS6, LANCL3, LAPTM4B, LARGE1, LARP1, LARP4, LARP6, LARP7, LASP1, LATS2, LAYN, LBP, LBR, LCA5, LCE1C, LCK, LCMT2, LCN15, LCN2, LCOR, LCORL, LCP1, LCP2, LCT, LDB2, LDB3, LDHA, LEAP2, LEFTY1, LEP, LEPR, LEPROT, LETM1, LETM2, LFNG, LGALS1, LGALS3, LGALS7, LGALS7B, LGALS8, LGALS9, LGALS9C, LGALSL, LGI1, LGI4, P3H2, TRANK1
Column: 170289.f1.pdf-188-LAMP3; 170289.f1.pdf-189-LAMP3

Genes (40): LGR4, LHFPL2, LHFPL6, LHPP, LHX2, LHX3, LHX6, LIAS, LIF, LIG1, LIG3, LIG4, LILRA3, LILRB3, LILRB4, LILRB5, LIMA1, LIMD2, LIMK1, LIMS1, LIMS3, LIN28B, LIN52, LIN7A, LIN9, LIPC, LLGL2, LMAN1, LMAN2, LMBRD1, LMF1, LMLN, LMNA, LMNB2, LMO3, LMO4, LMO7, LMOD1, LNP1, LNX2
Column: 170289.f1.pdf-188-LGMN; 170289.f1.pdf-189-LGMN

Genes (49): CARMIL1, DNAAF11, LRP5, LRPAP1, LRRC1, LRRC2, LRRC27, LRRC31, LRRC32, LRRC3B, LRRC56, LRRC57, LRRC58, LRRC66, LRRC8C, LRRFIP1, LRRFIP2, LRRK2, LRRN2, LRRN4, LRTM1, LSM11, LSM6, LSP1, LST1, LTA, LTA4H, LTB, LTB4R, LTBP1, LTBP3, LTBP4, LTK, LTN1, LUC7L2, LUM, LUZP1, LY6E, LY6K, LY9, LYG1, LYN, LYNX1, LYPD5, LYPLAL1, LYRM1, LYRM2, LYRM4, PTGR1
Column: 170289.f1.pdf-196-LRP3; 170289.f1.pdf-197-LRP3

Genes (49): LYSMD2, LYST, LYVE1, LZTS1, MACF1, MACROD1, MAD1L1, MAD2L1, MADCAM1, MAEL, MAFB, MAFF, MAFG, MAFK, MAG, MAGEA1, MAGEA12, MAGEA2, MAGEA3, MAGEA4, MAGEA6, MAGEB2, MAGED1, MAGED2, MAGED4, MAGEL2, MAGI2, MAGOH, MAGT1, MAK, MAL, MAL2, MALT1, MAMLD1, MAN1C1, MAN2B2, MAN2C1, MANBA, MANSC1, MAP1A, MAP2, MAP2K1, MAP2K3, MAP2K4, MAP2K5, MAP3K3, MAP3K4, PLIN3, SMAD3
Column: 170289.f1.pdf-196-LYRM5; 170289.f1.pdf-197-LYRM5

Genes (49): MAP4, MAP7, MAP7D2, MAPK11, MAPK13, MAPK8, MAPK8IP1, MAPK8IP3, MAPK9, MAPKAPK2, MAPRE2, MAPT, MARCHF3, MARCHF5, MARCKS, MARCKSL1, MARK1, MARK3, MARVELD1, MARVELD3, MASP2, MAST4, MAT2A, MATN1, MAU2, MB, MBD1, MBD2, MBD4, MBD5, MBIP, MBL2, MBNL2, MBP, MBTD1, MC4R, MC5R, MCCC1, MCFD2, MCL1, MCM2, MCM3, MCM3AP, MCM4, MCM7, MCM8, MCOLN2, SLC25A51, TAB1
Column: 170289.f1.pdf-198-MAP3K7; 170289.f1.pdf-199-MAP3K7

Genes (45): CCDC90B, EEF1AKMT2, MCPH1, MCTP1, MCTP2, MDFI, MDFIC, MDGA1, MDH1, MDK, MDM2, MDM4, ME1, ME3, MEAF6, MECOM, MED1, MED10, MED12L, MED21, MED25, MED30, MEF2A, MEF2D, MEFV, MEGF6, MEGF9, MELTF, MEOX2, MESP2, METTL13, METTL2A, METTL9, MEX3A, MEX3D, MFAP4, MFAP5, MFGE8, MGA, MGAM, MGAT1, NTMT1, SLC60A1, SLC75A1, TLNRD1
Column: 170289.f1.pdf-198-MCOLN3; 170289.f1.pdf-199-MCOLN3

Genes (26): HLA-C, MGMT, MGP, MGST1, MGST3, MIA, MIA2, MIB1, MIB2, MICA, MICALL1, MID1IP1, MID2, MIER3, MIF, MINK1, MIPEP, MKI67, MKKS, MKX, MLEC, MLF1, MLH1, MLH3, MLKL, OGA
Column: 170289.f1.pdf-200-MGC10981; 170289.f1.pdf-201-MGC10981

Genes (47): AFDN, KMT2E, MLLT6, MLXIP, MLXIPL, MMAB, MMD2, MMP10, MMP13, MMP17, MMP19, MMP2, MMP23B, MMP9, MMRN1, MMRN2, MMS19, MN1, MNX1, MOB3C, MOBP, MOCOS, MOGAT2, MOGAT3, MON2, MORF4L2, MOSPD1, MOXD1, MPDZ, MPHOSPH8, MPHOSPH9, MPO, MPP2, MPP4, MPRIP, MPV17, MPZL1, MPZL3, MR1, MRAP2, MRAS, MRC2, MRE11, MRFAP1, MRGPRF, MRGPRX3, MTARC2
Column: 170289.f1.pdf-200-MLL; 170289.f1.pdf-201-MLL

Genes (45): IRAG1, MRPL11, MRPL12, MRPL13, MRPL18, MRPL20, MRPL21, MRPL34, MRPL35, MRPL39, MRPL57, MRPS10, MRPS17, MRPS18C, MRPS22, MRPS23, MRPS31, MRPS35, MRPS5, MRPS6, MS4A4A, MS4A5, MS4A6A, MS4A8, MSH2, MSH3, MSH6, MSI1, MSI2, MSL1, MSMB, MSN, MSRB2, MSRB3, MST1, MST1R, MSX1, MT1G, MT1HL1, MT4, MTA2, MTCH1, MTR, SMIM3, STK26
Column: 170289.f1.pdf-202-M-RIP; 170289.f1.pdf-203-M-RIP

Genes (48): CDHR5, MT-CO1, MT-CO2, MTDH, MTERF3, MTERF4, MTHFD1, MTHFD2L, MTHFR, MTHFS, MTHFSD, MTMR1, MTMR10, MTMR11, MTMR2, MTMR3, MTMR6, MTMR7, MTR, MTRF1L, MTRR, MTSS1, MTTP, MTUS1, MTUS2, MTX3, MUC1, MUC12, MUC17, MUC19, MUC2, MUC20, MUC3A, MUC3B, MUC4, MUC5AC, MUC5B, MUSTN1, MUTYH, MVP, MXD3, MXI1, MYADM, MYB, MYBBP1A, MYBL1, MYBL2, TESMIN
Column: 170289.f1.pdf-202-MTCH2; 170289.f1.pdf-203-MTCH2

Genes (48): COPS9, KAT6A, MYCBP2, MYCL, MYEOV, MYH1, MYH10, MYH14, MYL10, MYL4, MYL6, MYL6B, MYLK2, MYO10, MYO15B, MYO19, MYO1C, MYO1D, MYO1H, MYO3A, MYO7B, MYO9B, MYOCD, MYOF, MYOZ2, MYT1, MZT2A, MZT2B, N4BP2, N4BP2L2, N4BP3, NAA15, NAALADL1, NAALADL2, NAB1, NACAD, NACC1, NADK, NAGK, NAGS, NAIP, NALCN, NANS, NAP1L3, NAP1L4, NAPEPLD, NAPRT, XK
Column: 170289.f1.pdf-204-MYBPC1; 170289.f1.pdf-205-MYBPC1

Genes (40): BBIP1, CCDC196, ICE2, MT-ND1, MT-ND2, MT-ND3, MT-ND4, MT-ND4L, MT-ND5, MT-ND6, NAA30, NAT1, NAT2, NAT8, NAV2, NAV3, NBEAL2, NBN, NBPF3, NCALD, NCAM2, NCAPG2, NCAPH, NCBP1, NCEH1, NCF1, NCF2, NCF4, NCOA2, NCOA3, NCOA4, NCOA7, NCOR1, NCOR2, NCS1, NDE1, NDFIP2, NDRG1, NUCLEOLIN, PRAC2
Column: 170289.f1.pdf-204-NAPSB; 170289.f1.pdf-205-NAPSB

Genes (48): NDST3, NDUFA10, NDUFA11, NDUFAB1, NDUFAF4, NDUFB8, NDUFS3, NDUFS4, NDUFV1, NEB, NEDD8, NEFH, NEIL1, NEIL2, NEIL3, NEK1, NEK11, NEK3, NEK9, NELL1, NELL2, NENF, NEO1, NES, NETO2, NEU4, NEURL1B, NEURL2, NEURL3, NEUROG3, NF1, NFATC1, NFATC2IP, NFE2, NFE2L2, NFIC, NFKB1, NFKBIA, NFKBIB, NFKBIE, NFKBIL1, NFKBIZ, NFS1, NFX1, NFXL1, NFYB, NGDN, NSMF
Column: 170289.f1.pdf-206-NDRG4; 170289.f1.pdf-207-NDRG4

Genes (48): BEX3, COXFA4L3, NGFR, NGLY1, NGRN, NHLRC2, NHP2, NHSL1, NICN1, NID1, NINJ1, NINJ2, NINL, NIPAL2, NIPAL3, NIPSNAP1, NIT2, NKAP, NKIRAS1, NKTR, NKX2-3, NKX3-1, NLGN3, NLGN4X, NLGN4Y, NLK, NLRC3, NLRC5, NLRP1, NLRP10, NLRP11, NLRP12, NLRP13, NLRP14, NLRP3, NLRP4, NLRP5, NLRP6, NLRP7, NLRP8, NLRP9, NME1, NME1-NME2, NME3, NME4, NME7, SLC9B2, SNU13
Column: 170289.f1.pdf-206-NGEF; 170289.f1.pdf-207-NGEF

Genes (45): NMT2, NNAT, NNT, NOB1, NOC2L, NOD1, NODAL, NOL3, NOL6, NOL8, NOL9, NOLC1, NOP16, NOP2, NOP56, NOP58, NOS1, NOS2, NOS3, NOTCH1, NOTCH3, NOTUM, NOVA1, NOX1, NOX4, NOXO1, NPAS2, NPAS3, NPC1, NPC1L1, NPC2, NPDC1, NPHP1, NPIPB3, NPL, NPLOC4, NPM1, NPR1, NPR2, NPSR1, NPTXR, NPVF, NPW, NPY, NPY1R
Column: 170289.f1.pdf-208-NMNAT3; 170289.f1.pdf-209-NMNAT3

Genes (48): NQO2, NR0B1, NR1D1, NR1D2, NR1H3, NR1H4, NR1I2, NR4A1, NR6A1, NRAP, NRARP, NRAS, NRBP2, NRG1, NRG2, NRG4, NRIP1, NRIP3, NRK, NRN1, NRP2, NRXN1, NSA2, NSD1, NSFL1C, NSG1, NSMAF, NSUN7, NT5DC1, NT5DC2, NT5E, NT5M, NTAN1, NTHL1, NTM, NTN1, NTN3, NTN4, NTN5, NTNG2, NTRK2, NTS, NTSR1, NUAK1, NUB1, NUDC, NUDCD1, SLC11A1
Column: 170289.f1.pdf-208-NQO1; 170289.f1.pdf-209-NQO1

Genes (47): CIMAP1B, NABP1, NUDT1, NUDT12, NUDT5, NUDT6, NUDT7, NUDT9, NUFIP1, NUP107, NUP205, NUP37, NUP58, NUP85, NUPR1, NUTF2, NXF1, NXF3, NXN, NXPH4, OAS1, OAS3, OAT, OAZ2, OAZ3, OBSL1, OCIAD2, OCLN, OCTN3, ODC1, OGDH, OGG1, OGN, OGT, OIP5, OIT3, OLA1, OLFM1, OLFM4, OLFML3, OLIG3, OLR1, OPCML, OPRM1, OPTN, TENM2, TSPAN10
Column: 170289.f1.pdf-210-NUDCD2; 170289.f1.pdf-211-NUDCD2

Genes (49): CYSTM1, OR2B3, OR2H2, OR2S2, OR4N4, OR51E2, OR51I1, ORAI2, ORM1, ORM2, ORMDL2, ORMDL3, OS9, OSBP2, OSGIN1, OSMR, OSTF1, OSTM1, OTC, OTOP2, OTOR, OTUB1, OTUD3, OVOL1, OVOL2, OXCT1, OXGR1, OXR1, OXTR, P2RX1, P2RX4, P2RX5, P2RX7, P2RY1, P2RY12, P2RY13, P2RY14, P4HA2, PABPN1, PACRG, PACSIN1, PADI1, PADI4, PAFAH1B1, PAFAH1B3, PAFAH2, PAIP2B, PAK1, SLC51A
Column: 170289.f1.pdf-210-OR10D1P; 170289.f1.pdf-211-OR10D1P

Genes (48): PAK4, PAK6, PALB2, PALLD, PALM, PALM3, PALMD, PAMR1, PAN3, PANX2, PAOX, PAQR3, PAQR4, PAQR6, PAQR7, PARD3, PARD6B, PARD6G, PARL, PARM1, PARN, PARP1, PARP10, PARP4, PARP9, PARVA, PARVB, PARVG, PASD1, PASK, PATE1, PATZ1, PAX1, PAX2, PBRM1, PBX1, PBX2, PCBP3, PCCA, PCDH1, PCDH12, PCDH18, PCDH19, PCDH20, PCDH7, PCDH9, PCDHA1, PCDHA4
Column: 170289.f1.pdf-212-PAK3; 170289.f1.pdf-213-PAK3

Genes (49): PCDHGA1, PCDHGA3, PCF11, PCGF5, PCID2, PCM1, PCNA, PCNX1, PCNX3, PCP4, PCSK1, PCSK1N, PCSK2, PCSK5, PCSK7, PCSK9, PCTP, PDAP1, PDCD1, PDCD1LG2, PDCD2, PDCD2L, PDE12, PDE1A, PDE4A, PDE4B, PDE4DIP, PDE5A, PDE6A, PDE6B, PDE7B, PDGFA, PDGFC, PDGFD, PDGFRB, PDHA1, PDHB, PDIA3, PDIA4, PDK1, PDK3, PDLIM1, PDLIM2, PDLIM4, PDLIM5, PDLIM7, PDP1, PDPK1, PDPR
Column: 170289.f1.pdf-212-PCDHA6; 170289.f1.pdf-213-PCDHA6

Genes (46): CPQ, GATB, NHERF4, PDSS1, PDSS2, PDXP, PDZD7, PDZK1, PDZK1IP1, PDZRN3, PDZRN4, PEA15, PEAR1, PEBP1, PEBP4, PECAM1, PECR, PEF1, PEG3, PELO, PER1, PER2, PER3, PEX11A, PEX12, PEX13, PEX2, PEX26, PFAS, PFDN2, PFDN4, PFDN5, PFKFB1, PFKFB3, PFKFB4, PFKP, PGAM1, PGAM2, PGAP1, PGBD1, PGBD5, PGK2, PGM1, PGM2, PGR, TWNK
Column: 170289.f1.pdf-214-PDS5A; 170289.f1.pdf-215-PDS5A

Genes (49): JADE2, PHC2, PHC3, PHEX, PHF11, PHF13, PHF14, PHF2, PHF20L1, PHF6, PHF7, PHGR1, PHIP, PHKA1, PHKA2, PHKB, PHLDA2, PHLDA3, PHLPP2, PHOX2B, PHPT1, PHTF1, PHTF2, PI15, PI16, PI3, PI4K2B, PIAS1, PIAS3, PIBF1, PICALM, PICK1, PIGG, PIGH, PIGL, PIGN, PIGQ, PIGS, PIGU, PIGZ, PIK3C2A, PIK3C2B, PIK3C3, PIK3CA, PIK3R2, PIK3R4, PIK3R5, PIM1, PIM2
Column: 170289.f1.pdf-214-PHACTR1; 170289.f1.pdf-215-PHACTR1

Genes (47): GDF15, GSAP, PIP5K1A, PIP5K1B, PIP5K1C, PIPOX, PIR, PITPNB, PITPNC1, PITPNM2, PITPNM3, PITX2, PIWIL1, PIWIL4, PKD1, PKD1L3, PKD2, PKDCC, PKHD1L1, PKIA, PKIG, PKLR, PKM, PKN1, PKN2, PKNOX1, PKNOX2, PKP1, PKP2, PKP4, PLA1A, PLA2G12B, PLA2G2A, PLA2G2D, PLA2G2E, PLA2G3, PLA2G6, PLA2G7, PLA2R1, PLAC1, PLAGL2, PLAT, PLBD1, PLCB4, PLCD1, PLCG2, TINCR
Column: 170289.f1.pdf-216-PINK1; 170289.f1.pdf-217-PINK1

Genes (47): PLCH1, PLCL1, PLCXD2, PLCXD3, PLD2, PLD6, PLEC, PLEK, PLEK2, PLEKHA4, PLEKHA6, PLEKHA7, PLEKHG1, PLEKHG2, PLEKHG4, PLEKHG5, PLEKHH1, PLEKHJ1, PLEKHO1, PLIN1, PLIN2, PLIN4, PLIN5, PLK1, PLK2, PLN, PLOD3, PLS3, PLSCR1, PLSCR4, PLTP, PLVAP, PLXDC1, PLXNA1, PLXNA2, PLXNB1, PLXND1, PM20D2, PMFBP1, PMP2, PMP22, PMS1, PMS2, PNCK, PNKP, PNLIPRP2, PNMA1
Column: 170289.f1.pdf-216-PLCH1; 170289.f1.pdf-217-PLCH1

Genes (48): PLEKHO2, PLPP3, PNMA8A, PNN, PNP, PNPLA3, PNPLA6, PNPLA8, PNPT1, POFUT1, POFUT2, POLA1, POLB, POLI, POLN, POLQ, POLR1C, POLR1D, POLR2B, POLR2E, POLR2I, POLR2J2, POLR2L, POLR3F, POLR3G, POM121, POMC, POMP, POMT2, PON1, PON2, PON3, POPDC2, POPDC3, POR, PORCN, POU2AF1, POU2F1, POU6F1, PPA1, PPARA, PPARD, PPARG, PPARGC1A, PPFIA1, PPFIA3, PPFIBP1, PPHLN1
Column: 170289.f1.pdf-218-PNMA2; 170289.f1.pdf-219-PNMA2

Genes (47): HELZ2, PPIB, PPIG, PPIH, PPIL3, PPM1F, PPM1M, PPP1CB, PPP1R12B, PPP1R12C, PPP1R13B, PPP1R13L, PPP1R14A, PPP1R14D, PPP1R15A, PPP1R1B, PPP1R3A, PPP1R3B, PPP1R3C, PPP1R3D, PPP1R9A, PPP2CB, PPP3CA, PPP4C, PPP4R4, PPP5C, PPP6R3, PPRC1, PPTC7, PPY, PRAC1, PRAP1, PRB4, PRDM1, PRDM11, PRDM16, PRDM2, PRDM8, PRDX4, PRELP, PREPL, PREX1, PREX2, PRF1, PRH2, PRICKLE4, SLC66A2
Column: 170289.f1.pdf-218-PPIA; 170289.f1.pdf-219-PPIA

Genes (47): CAVIN3, PLPBP, PRKAA1, PRKAA2, PRKAB1, PRKAG2, PRKAR1A, PRKAR2A, PRKCA, PRKCI, PRKD2, PRKD3, PRKDC, PRKG2, PRKX, PRLR, PRMT3, PRNP, PROC, PROCR, PRODH, PROK2, PROM1, PROM2, PROS1, PRPF6, PRPS2, PRR11, PRR15, PRR16, PRR5, PRR7, PRRC1, PRRG3, PRRG4, PRRT1, PRRT2, PRRT3, PRRX1, PRSS1, PRSS12, PRSS2, PRSS36, PRSS37, PRSS54, PRSS8, PRUNE2
Column: 170289.f1.pdf-220-PRIMA1; 170289.f1.pdf-221-PRIMA1

Genes (49): BKGD, PSD2, PSD3, PSD4, PSG2, PSG4, PSG9, PSKH2, PSMA1, PSMA7, PSMB1, PSMB3, PSMB4, PSMB6, PSMB7, PSMB8, PSMB9, PSMC4, PSMD12, PSMD13, PSMD3, PSMD4, PSMD5, PSMD8, PSME4, PSMG1, PSMG4, PSORS1C1, PSPH, PSRC1, PTAR1, PTBP1, PTCD1, PTCH1, PTCHD1, PTEN, PTGER4, PTGFR, PTGR1, PTGS1, PTGS2, PTK2, PTK2B, PTK6, PTK7, PTMA, PTMS, PTN, PTOV1
Column: 170289.f1.pdf-220-PSAP; 170289.f1.pdf-221-PSAP

Genes (48): HACD4, NECTIN1, NECTIN2, NECTIN3, NECTIN4, PTPN11, PTPN13, PTPN18, PTPN2, PTPN21, PTPN22, PTPN5, PTPRC, PTPRE, PTPRJ, PTPRK, PTPRM, PTPRN2, PTPRO, PTPRS, PTPRT, PTPRU, PTPRZ1, PTS, PTTG1, PTTG1IP, PTX3, PURA, PUS10, PWP1, PWWP2B, PXDN, PXMP2, PXMP4, PYCR1, PYCR2, PYGB, PYGM, PYGO1, QKI, QPCTL, QRICH2, QSER1, QTRT1, RAB11FIP2, RAB11FIP3, RAB12, RAB14
Column: 170289.f1.pdf-222-PTPLAD1; 170289.f1.pdf-223-PTPLAD1

Genes (49): DENND5A, IFT22, IFT27, PPP1R13L, RAB18, RAB22A, RAB24, RAB26, RAB27A, RAB28, RAB31, RAB36, RAB38, RAB39B, RAB3B, RAB3D, RAB3GAP1, RAB3IL1, RAB40B, RAB6B, RAB7B, RAB8A, RAB9A, RAB9B, RABEP1, RABGAP1L, RABGGTB, RAC2, RAC3, RACGAP1, RAD17, RAD18, RAD21, RAD23A, RAD23B, RAD51, RAD51C, RAD52, RAD54B, RAD9A, RAET1L, RAI1, RAI14, RALA, RALGAPA1, RALGAPA2, RALGDS, RALGPS2, RANBP17
Column: 170289.f1.pdf-222-RAB15; 170289.f1.pdf-223-RAB15

Genes (48): PLAAT4, RAP1GAP, RAP2A, RAP2B, RAPGEF2, RAPGEF4, RAPGEF5, RAPGEFL1, RARA, RARG, RASA4, RASD1, RASGEF1A, RASGRF2, RASGRP1, RASL10A, RASL11B, RASL12, RASSF1, RASSF10, RASSF2, RASSF5, RASSF7, RASSF8, RAX2, RB1, RBBP4, RBBP5, RBBP6, RBCK1, RBFOX2, RBKS, RBM15, RBM20, RBM22, RBM25, RBM26, RBM28, RBM33, RBM39, RBM4, RBM47, RBM5, RBMS1, RBMY1A1, RBP1, RBP2, RBP4
Column: 170289.f1.pdf-224-RANBP5; 170289.f1.pdf-225-RANBP5

Genes (49): NELFE, RBP7, RBPJ, RBPMS, RBPMS2, RC3H1, RCBTB1, RCBTB2, RCHY1, RDH10, RDH13, RDM1, RECK, RECQL4, REEP1, REEP5, REEP6, REG1A, REG1B, REG3A, REG4, REL, RELL2, RELN, REP15, REPIN1, REPS1, RER1, RERG, RERGL, RETN, RETNLB, REV3L, REXO1, RFC1, RFC5, RFESD, RFK, RFNG, RFT1, RFTN1, RFX4, RFX5, RFX6, RGPD1, RGPD4, RGPD5, RGS1, RTL5
Column: 170289.f1.pdf-224-RBP5; 170289.f1.pdf-225-RBP5

Genes (49): ARHGAP44, GIPC1, RGS14, RGS16, RGS3, RGS4, RGS5, RGSL1, RHAG, RHBDF2, RHBDL1, RHBDL2, RHBG, RHD, RHEB, RHOA, RHOB, RHOBTB3, RHOH, RHOJ, RHOQ, RHPN2, RIBC1, RIC8A, RICTOR, RILP, RIMBP3, RIMKLB, RIMS1, RIMS2, RIMS3, RIOK1, RIOK2, RIPK1, RIPK3, RIPK4, RIT1, RMI1, RMND1, RNASE1, RNASE4, RNASEH1, RNASEH2A, RNASEH2B, RNASEK, RNASEL, RNASET2, RND1, RND3
Column: 170289.f1.pdf-226-RGS13; 170289.f1.pdf-227-RGS13

Genes (43): LTN1, MRM3, NR4A2, PTBP3, RNF112, RNF123, RNF125, RNF128, RNF13, RNF135, RNF141, RNF144B, RNF148, RNF157, RNF170, RNF180, RNF183, RNF186, RNF212, RNF213, RNF217, RNF220, RNF5, RNF6, RNF7, RNF8, RNFT1, RNFT2, RNGTT, RNPEPL1, RNPS1, ROBO1, ROBO2, ROCK1, ROM1, ROMO1, ROPN1, ROR1, ROR2, RORA, RPA4, RPAIN, RPF2
Column: 170289.f1.pdf-226-RNF10; 170289.f1.pdf-227-RNF10

Genes (49): RPGRIP1L, RPH3AL, RPL10A, RPL13A, RPL17, RPL22L1, RPL23A, RPL28, RPL29, RPL35A, RPL37, RPL37A, RPL38, RPL39, RPL3L, RPL4, RPL5, RPL8, RPP14, RPP25, RPRD1B, RPRM, RPS10, RPS11, RPS15A, RPS17, RPS24, RPS27, RPS27A, RPS28, RPS4Y1, RPS4Y2, RPS6KA1, RPS6KA3, RPS6KA5, RPS6KA6, RPS6KB1, RPS6KB2, RRAD, RREB1, RRM2, RRM2B, RRN3, RSAD2, RSF1, RSL24D1, RSPH1, RSPH3, RUNDC3B
Column: 170289.f1.pdf-228-RPGR; 170289.f1.pdf-229-RPGR

Genes (48): PPP6R1, RSPH14, RSPO3, RSRC1, RSRC2, RTKN2, RTN1, RTP3, RTTN, RUFY2, RUNX1, RUSC2, RWDD4, RXRA, RYBP, RYR1, S100A10, S100A14, S100A4, S100A5, S100A6, S100A8, S100A9, S100B, S100PBP, S100Z, S1PR1, SAA1, SAA2, SAA4, SAFB2, SALL1, SALL2, SALL4, SAMD12, SAMD13, SAMD15, SAMD4A, SAMD5, SAMD8, SAMD9, SAMD9L, SAMM50, SAR1A, SARS2, SART3, SAT1, SAT2
Column: 170289.f1.pdf-228-RSPO2; 170289.f1.pdf-229-RSPO2

Genes (49): SBDS, SBF1, SBF2, SBNO2, SCAF1, SCAMP1, SCAMP2, SCAMP5, SCAND1, SCAPER, SCARA3, SCARB2, SCCPDH, SCD5, SCG3, SCG5, SCGB2A1, SCHIP1, SCLY, SCML1, SCML4, SCN3A, SCN3B, SCN7A, SCN8A, SCNN1A, SCRN2, SCRN3, SCUBE2, SDC1, SDC2, SDC4, SDF4, SDK1, SDR16C5, SEC11A, SEC13, SEC14L1, SEC14L4, SEC16A, SEC16B, SEC22B, SEC22C, SEC23B, SEC24D, SEC31A, SEC31B, SEC61A2, SEC61B
Column: 170289.f1.pdf-230-SATB2; 170289.f1.pdf-231-SATB2

Genes (48): MSRB1, SECISBP2, SECTM1, SEL1L, SEL1L2, SEL1L3, SELE, SELENOF, SELENOK, SELENOM, SELENON, SELENOS, SELENOW, SELL, SELP, SELPLG, SEMA3C, SEMA3D, SEMA3E, SEMA4A, SEMA4B, SEMA4F, SEMA5A, SEMA7A, SEMG1, SENP6, SEPSECS, SEPTIN10, SEPTIN11, SEPTIN3, SEPTIN4, SEPTIN6, SEPTIN7, SEPTIN9, SERF1A, SERF2, SERINC2, SERINC3, SERINC5, SERPINA1, SERPINA3, SERPINA4, SERPINA5, SERPINA6, SERPINB2, SERPINC1, SERPINE1, SERPINE2
Column: 170289.f1.pdf-230-SEC62; 170289.f1.pdf-231-SEC62

Paper: PMC4060771 (part 2 of 9)
